Gene lists read by software from the paper's tables and supplementary files (Rummagene). Names were converted to human gene symbols, whatever the organism studied; row order is not kept.

Genes (46): CACNB1, PRKACB, RRAS, RAC3, DDIT3, CTNNA1, EFNA2, VEGFA, MAP3K12, FGF2, CACNA1G, BMP8B, MOB1B, PDGFA, ACTG1, VEGFB, TEAD2, STK4, TP73, WNT11, TAOK1, MAPK8IP3, FZD10, PRKCZ, CACNB3, NRTN, DLG4, ID2, PLA2G4B, CACNA1H, FZD4, CACNA2D2, FZD1, TGFBR2, SOS2, CTNNB1, CACNB4, DUSP1, PARD6G, FGF5, MAPT, KITLG, FZD7, RET, NR4A1, JUND
Column: pnas.2535342123.sd04.xlsx-supplementary_data-2-KEGG_enrichement_of_DEGs_in_MCF7FulR_shNC_shRHAMM_of_Bulk_RNAseq_related_to_Figure_4A

Paper: PMC13598241
